Gene lists read by software from the paper's tables and supplementary files (Rummagene). Names were converted to human gene symbols, whatever the organism studied; row order is not kept.

Genes (6): AXIN2, RET, PPP2R2A, BAP1, PIK3CA, TP53
Column: JO2022-9390912.nxml--Unnamed_0
Caption: unique circumstances, the clinical significance of these mutations was considered to be clinically obscure (**Table 2**)  Single gene mutationRETAXIN2BAP1TP53PIK3CAPPP2R2A

Paper: PMC9423951
